Paper: PMC8567138 (part 2 of 3)
Source: Rummagene, which extracts columns of genes from supplementary tables. Genes are given as human symbols even where the study used another organism, and not in the table's order.

Column: Table_2.xlsx-TOP0_4-Unnamed_2
Genes (2088): A2M, A4GALT, AARD, ABCA1, ABCA6, ABCA8, ABCA9, ABCB1, ABCC9, ABCD2, ABHD8, ABI3, ABI3BP, ACKR1, ACKR3, ACSM5, ACSS3, ACTA2, ACTC1, ACTG2, ACTN1, ACTN2, ACVR1, ACVRL1, ADA2, ADAM19, ADAM23, ADAM33, ADAMTS1, ADAMTS10, ADAMTS12, ADAMTS16, ADAMTS2, ADAMTS3, ADAMTS4, ADAMTS5, ADAMTS7, ADAMTS8, ADAMTSL1, ADAMTSL2, ADAMTSL3, ADAP2, ADARB1, ADCY2, ADCY4, ADCY5, ADCY9, ADCYAP1, ADCYAP1R1, ADD1, ADGRA2, ADGRB1, ADGRB3, ADGRD1, ADGRF5, ADGRL2, ADGRL4, ADH1B, ADHFE1, ADPRH, ADRA1A, ADRB3, AEBP1, AFAP1, AFAP1L1, AFF3, AGPAT4, AGTR1, AHNAK2, AIF1, AKAP12, AKAP6, AKT3, ALDH1A3, ALDH1B1, ALKAL1, ALOX5AP, AMOTL1, AMPH, ANGPT1, ANGPTL1, ANGPTL2, ANGPTL7, ANK2, ANKDD1A, ANKRD35, ANKRD44, ANKRD53, ANKRD6, ANKRD65, ANKS1B, ANOS1, ANTXR1, ANTXR2, ANXA5, ANXA6, AOAH, AOC3, AOX1, AP1M1, AP1S2, APBA2, APBB1, APCDD1L, APLNR, APOD, APOE, APOLD1, AQP1, AR, ARHGAP10, ARHGAP15, ARHGAP20, ARHGAP22, ARHGAP23, ARHGAP24, ARHGAP25, ARHGAP29, ARHGAP30, ARHGAP31, ARHGDIB, ARHGEF15, ARHGEF17, ARHGEF25, ARHGEF26, ARHGEF6, ARID5A, ARK2C, ARL10, ARL15, ARL2BP, ARL4C, ARL4D, ARLN, ARMC9, ARMCX1, ARMCX2, ARMCX4, ARMH4, ARSB, ARSI, ASB2, ASB5, ASPA, ASPN, ATF7, ATL1, ATOH8, ATP10A, ATP1A2, ATP1B2, ATP2B4, ATP6V1G2, ATP8B2, ATP8B4, ATXN1, AVPR1A, AVPR2, AXL, AZIN2, B3GNT9, BACE1, BACH2, BAG2, BARX1, BASP1, BCHE, BCL2, BCL6, BCL6B, BEND5, BEND6, BEST1, BEX3, BEX4, BGN, BHLHE22, BHMT2, BICC1, BIN2, BMERB1, BMP3, BMP6, BMP8A, BMPER, BMPR2, BMX, BNC2, BOC, BPI, BRSK1, BST1, BTBD19, BTK, C11orf68, C11orf96, C14orf132, C16orf86, C16orf89, C1QA, C1QB, C1QC, C1QTNF1, C1QTNF2, C1QTNF3, C1QTNF4, C1QTNF7, C1R, C1RL, C1S, C1orf162, C1orf198, C1orf216, C1orf54, C22orf39, C3, C3AR1, C3orf18, C3orf70, C3orf80, C4A, C4B, C5AR1, C7, C8orf48, C8orf88, CA5B, CACNA1C, CACNA1H, CACNA2D1, CACNA2D3, CACNB2, CADM3, CALCOCO1, CALCRL, CALD1, CALHM2, CALHM5, CALU, CAMK1, CAMK1D, CAMK1G, CAMK4, CAND2, CAP2, CARTPT, CASP12, CASQ1, CASQ2, CASS4, CAV1, CAVIN1, CAVIN2, CAVIN3, CBFA2T3, CBLN3, CBX6, CBX7, CC2D2A, CCDC102A, CCDC102B, CCDC136, CCDC184, CCDC3, CCDC50, CCDC69, CCDC71L, CCDC74A, CCDC8, CCDC80, CCDC85A, CCDC89, CCDC92, CCIN, CCL11, CCL14, CCL19, CCL2, CCL21, CCM2L, CCN1, CCN2, CCN3, CCN4, CCN5, CCR1, CCR10, CCR2, CCR4, CCR5, CCR7, CD109, CD14, CD163, CD1C, CD1D, CD1E, CD200, CD248, CD28, CD300LB, CD302, CD33, CD34, CD36, CD37, CD4, CD48, CD52, CD53, CD81, CD84, CD86, CD93, CD99, CD99L2, CDC42EP3, CDH11, CDH13, CDH19, CDH5, CDH6, CDIPT, CDK14, CDK15, CDKN1C, CDO1, CDON, CEACAM21, CELF2, CEP112, CEP68, CERCAM, CERKL, CES1, CFD, CFH, CFL2, CFP, CGNL1, CH25H, CHN1, CHRD, CHRDL1, CHRDL2, CHRM2, CHRNA3, CHST1, CHST10, CHST11, CHST12, CHST14, CHST15, CHST3, CHST7, CHSY3, CILP, CITED2, CLDN11, CLDN5, CLEC10A, CLEC11A, CLEC14A, CLEC1A, CLEC2B, CLEC3B, CLIC2, CLIC4, CLIP3, CLIP4, CLMP, CLSTN3, CMA1, CMC4, CMKLR1, CMTM3, CMTM5, CMYA5, CNKSR2, CNN1, CNN3, CNPY4, CNR1, CNRIP1, CNTN1, CNTN2, CNTN4, CNTNAP1, COL10A1, COL12A1, COL14A1, COL15A1, COL16A1, COL18A1, COL1A1, COL1A2, COL21A1, COL3A1, COL4A1, COL4A2, COL4A4, COL5A1, COL5A2, COL6A1, COL6A2, COL6A3, COL8A1, COL8A2, COLEC12, COLQ, COMP, COPZ2, CORIN, CORO2B, CORO6, COX4I2, COX7A1, CPA3, CPE, CPEB1, CPED1, CPNE2, CPQ, CPT1C, CPVL, CPXM1, CPXM2, CPZ, CREBRF, CREM, CRHBP, CRIM1, CRIP2, CRISPLD1, CRISPLD2, CRLF1, CRMP1, CRTAC1, CRTAP, CRTC3, CRYAB, CRYBB1, CSDC2, CSF1, CSF1R, CSF2RA, CSF2RB, CSGALNACT2, CSPG4, CSRP1, CSRP2, CST2, CTF1, CTHRC1, CTIF, CTNNA3, CTSF, CTSG, CTSK, CTSL, CTSO, CX3CR1, CXCL12, CXCR4, CYB5R3, CYBB, CYBRD1, CYGB, CYP1B1, CYP2U1, CYP7B1, CYRIA, CYS1, CYSLTR1, CYTH3, CYTH4, CYTL1, CYYR1, CZIB, DAAM2, DAB2, DACT1, DACT3, DAPK3, DCAF12L2, DCDC2C, DCHS1, DCLK1, DCLK2, DCN, DDIT4L, DDR2, DEGS1, DEMA1, DENND2A, DENND5A, DEPP1, DES, DGKI, DHCR24, DHH, DIO2, DIP2C, DIPK1A, DIPK2B, DISC1, DIXDC1, DKK2, DKK3, DLC1, DLG2, DLG4, DMD, DMGDH, DMPK, DNAAF9, DNAJB4, DNAJB5, DNAJC18, DOCK10, DOCK11, DOCK4, DOK2, DOK5, DOK6, DPEP2, DPT, DPY19L2, DPYSL2, DPYSL3, DPYSL4, DSE, DSEL, DSTN, DTNA, DTX1, DTX3, DUSP1, DUSP26, DUSP3, DYNC1I1, DYNC2H1, DYNLT5, DYSF, DZIP1, EBF1, EBF2, EBF3, EBF4, EBI3, ECM2, ECRG4, ECSCR, EDA2R, EDIL3, EDNRA, EDNRB, EFEMP1, EFEMP2, EFHD1, EFS, EGFL7, EGFLAM, EGR2, EHD2, EHD3, EID1, EID2B, EID3, ELFN1, ELK3, ELMO1, ELN, ELOVL4, ELOVL5, EMCN, EMILIN1, EML1, EMP3, ENG, ENOX1, ENPEP, ENPP2, ENTPD1, EOGT, EPAS1, EPB41L3, EPDR1, EPHA3, EPHA7, EPM2A, ERG, ESAM, ESPL1, ESR1, ETS1, EVA1B, EVC, EVC2, EVI2A, EVI2B, EVL, EXTL1, F13A1, F2R, F2RL2, F2RL3, F8, FABP3, FABP4, FAM107A, FAM110B, FAM110D, FAM124A, FAM124B, FAM13C, FAM162B, FAM167B, FAM171B, FAM180A, FAM180B, FAM20C, FAM228B, FAM229B, FAM43B, FAM78A, FAM89B, FAP, FAT3, FAT4, FAXC, FAXDC2, FBLN1, FBLN2, FBLN5, FBLN7, FBN1, FBXL22, FBXL7, FBXO17, FBXO32, FCER1A, FCER1G, FCGR1A, FCGR2A, FCGR2B, FCGR2C, FCGR3A, FCHSD2, FCN1, FERMT2, FES, FEZ1, FEZ2, FGD1, FGD2, FGD5, FGF1, FGF10, FGF14, FGF2, FGF5, FGF7, FGFR1, FGL2, FGR, FHL1, FHL3, FHL5, FHOD3, FIBIN, FIGN, FILIP1, FILIP1L, FKBP7, FLI1, FLNA, FLNC, FLRT2, FLT1, FLT3LG, FLT4, FMN2, FMNL1, FMNL3, FMO1, FMO2, FMOD, FN1, FNBP1, FNDC1, FNDC5, FOLR2, FOXC2, FOXD3, FOXF1, FOXF2, FOXN3, FOXP2, FOXS1, FPR3, FREM1, FRMD4A, FRMD6, FRRS1L, FRY, FRZB, FSTL1, FSTL3, FXYD1, FXYD6, FYB1, FYN, FZD1, FZD4, FZD7, FZD8, GAB3, GABARAPL1, GADD45B, GAL3ST4, GALNT15, GALNT16, GALNT17, GAP43, GAPT, GAS1, GAS6, GAS7, GASK1A, GASK1B, GBGT1, GDF10, GDF6, GEM, GFPT2, GFRA1, GFRA2, GGT5, GGTA1, GHR, GIMAP1, GIMAP4, GIMAP5, GIMAP6, GIMAP7, GIMAP8, GINM1, GIPC3, GJA1, GJA4, GJA5, GJC1, GJC2, GLI1, GLI2, GLI3, GLIPR1, GLIPR2, GLIS1, GLIS2, GLP2R, GLRB, GLT8D2, GMFG, GNAI1, GNAI2, GNAL, GNAO1, GNB4, GNB5, GNG11, GNG2, GNG7, GNGT2, GPBAR1, GPC6, GPIHBP1, GPM6A, GPM6B, GPNMB, GPR135, GPR146, GPR155, GPR161, GPR162, GPR176, GPR183, GPR20, GPR34, GPR4, GPR65, GPR68, GPR88, GPRASP1, GPRASP2, GPSM1, GPSM3, GPX3, GPX7, GPX8, GRAP, GREB1, GREM1, GREM2, GRIA1, GRID1, GRIK5, GRK4, GRPR, GSN, GSTM5, GUCY1A1, GUCY1A2, GUCY1B1, GXYLT2, GYG1, GYPC, GZMK, GZMM, HABP4, HACD1, HACD4, HAND2, HAS1, HAVCR2, HCFC1R1, HCFC2, HCK, HCLS1, HCST, HDAC5, HDGFL3, HDX, HECTD2, HEG1, HEY1, HEY2, HEYL, HGF, HHIPL1, HIC1, HIGD1B, HIP1, HLA-DPB1, HLX, HMCN1, HMCN2, HOMER3, HOOK1, HOOK3, HOPX, HOXA4, HOXD8, HPGDS, HRC, HRH2, HS3ST3A1, HSD11B1, HSD17B14, HSD17B6, HSPA12A, HSPA12B, HSPA2, HSPB2, HSPB6, HSPB7, HSPB8, HSPG2, HTR2A, HTR2B, HTRA1, HTRA3, HVCN1, HYAL2, ICAM2, ID3, ID4, IFFO1, IGF1, IGFBP3, IGFBP4, IGFBP5, IGFBP6, IGFBP7, IGIP, IGSF21, IGSF6, IHO1, IKZF1, IL10RA, IL16, IL17B, IL18BP, IL1R1, IL33, IL34, IL3RA, IL6ST, ILK, INAFM1, INAFM2, INHBA, INKA1, INKA2, INMT, INSYN1, IQSEC3, IRAG1, IRF2BPL, ISCU, ISL1, ISL2, ISLR, ISLR2, ISM1, ITGA1, ITGA11, ITGA5, ITGA7, ITGA8, ITGA9, ITGAM, ITGB1BP2, ITGB2, ITGB3, ITGB5, ITGBL1, ITIH3, ITIH5, ITM2A, ITPKB, ITPR1, ITPRIP, JAKMIP2, JAM2, JAM3, JAML, JAZF1, JCAD, JDP2, JHY, JPH2, JPH4, KANK2, KANK3, KATNAL1, KCNA1, KCNA5, KCNB1, KCND1, KCND2, KCNE4, KCNIP1, KCNJ5, KCNJ8, KCNK2, KCNK3, KCNMA1, KCNMB1, KCNN3, KCNS2, KCNS3, KCNT2, KCTD10, KCTD12, KCTD15, KCTD7, KDR, KERA, KIAA0408, KIAA0825, KIAA1614, KIAA1755, KIF17, KIF3C, KIRREL1, KIRREL3, KIT, KL, KLF10, KLF12, KLF17, KLF7, KLF9, KLHDC1, KLHDC8B, KLHL29, KLHL38, KLHL4, KLHL41, KLHL5, KLRG1, LAIR1, LAMA2, LAMA4, LAMB1, LAMB2, LAMC1, LAMP5, LAPTM4A, LAPTM5, LARP6, LAT2, LATS2, LAYN, LBH, LCA5, LCN6, LCP2, LDB2, LDB3, LDLRAD2, LDLRAD4, LDOC1, LEF1, LEPR, LEPROT, LGALS1, LGI2, LGI4, LHFPL2, LHFPL6, LHX6, LILRA1, LILRA4, LILRB1, LILRB4, LIMD2, LIMS2, LINGO3, LITAF, LIX1L, LMCD1, LMO1, LMO2, LMO3, LMOD1, LOX, LOXL1, LOXL3, LPAR1, LPAR4, LPL, LPP, LRCH2, LRFN5, LRP1, LRP12, LRRC10B, LRRC17, LRRC18, LRRC25, LRRC32, LRRC4B, LRRC4C, LRRC55, LRRC70, LRRC8C, LRRK2, LRRN2, LRRN4CL, LSAMP, LSP1, LST1, LTBP1, LTBP2, LTBP3, LTBP4, LTC4S, LUM, LURAP1, LXN, LY6H, LY86, LY96, LYL1, LYVE1, LZTS1, MAB21L2, MACF1, MAF, MAFB, MAGED2, MAGEE1, MAGEE2, MAGEH1, MAGEL2, MAGI2, MAMDC2, MAMLD1, MAN1C1, MAP1A, MAP1B, MAP2, MAP3K12, MAP3K20, MAP3K3, MAP3K7CL, MAP6, MAP7, MAP7D1, MAP7D3, MAP9, MAPK10, MAPK11, MAPRE2, MARCHF2, MARCKS, MARVELD1, MATN3, MCAM, MCC, MCRIP1, MCTP1, MDFIC, MDGA1, MEDAG, MEF2A, MEF2C, MEF2D, MEIS1, MEIS3, MEOX1, MEOX2, METTL24, MEX3B, MFAP2, MFAP4, MFAP5, MFGE8, MFNG, MGARP, MGP, MICAL2, MICU3, MID2, MILR1, MITF, MKX, MLLT11, MLNR, MMD, MMP14, MMP16, MMP19, MMP2, MMP23B, MMRN1, MMRN2, MN1, MNDA, MOB2, MOB3A, MORN5, MOXD1, MPDZ, MPEG1, MPP1, MPPED2, MRAS, MRC2, MRGPRF, MS4A2, MS4A4A, MS4A4E, MS4A6A, MS4A7, MSC, MSN, MSR1, MSRB3, MTCL2, MUSK, MXRA5, MXRA7, MXRA8, MYADM, MYCT1, MYH10, MYH11, MYL6, MYL9, MYLIP, MYLK, MYO1F, MYO5A, MYOC, MYOCD, MYOM1, MYOT, MYOZ2, MYOZ3, NAALADL1, NACAD, NACC2, NAGK, NALCN, NAP1L2, NAP1L3, NAP1L5, NATD1, NAV3, NBEA, NCALD, NCAM1, NCAM2, NCKAP1L, NCKAP5L, NCOR2, NCS1, NDN, NECAB1, NEGR1, NES, NEURL1B, NEXMIF, NEXN, NFASC, NFATC4, NFIA, NFIC, NFIX, NGF, NGFR, NHERF2, NHLRC4, NHSL2, NIBAN1, NID1, NID2, NINJ1, NIPSNAP3B, NKAPL, NKX3-2, NLGN1, NLGN2, NLGN3, NLRP1, NLRP3, NMUR1, NNMT, NOD1, NOG, NOS3, NOTCH3, NOTCH4, NOVA1, NOVA2, NOX4, NPAS3, NPR1, NPR2, NPR3, NPTX1, NPTXR, NR2F1, NR2F2, NR3C1, NR4A3, NREP, NRIP2, NRK, NRP1, NRP2, NRROS, NRXN1, NRXN2, NRXN3, NSMCE3, NTAN1, NTM, NTN1, NTN4, NTNG2, NTRK1, NTRK3, NUAK1, NUDT10, NUDT11, NUMBL, NUPR1, NXN, NXPE3, NXPH3, OAZ2, OGN, OLFM1, OLFML1, OLFML2A, OLFML2B, OLFML3, OLR1, OMD, ORAI3, OSMR, OSR1, OSTM1, OTUD7A, P2RX7, P2RY12, P2RY13, P2RY14, P2RY6, P2RY8, P3H1, P3H3, P4HA3, PABPC4L, PABPC5, PALD1, PALLD, PALM, PALM2AKAP2, PALMD, PAM, PAMR1, PAPLN, PARD3B, PARVA, PARVG, PBX1, PBX3, PBXIP1, PCBP3, PCDH10, PCDH12, PCDH17, PCDH18, PCDH7, PCDH9, PCDHB10, PCDHB12, PCDHB15, PCDHB4, PCDHB5, PCDHB7, PCDHGA12, PCDHGA2, PCDHGA3, PCDHGA5, PCDHGA9, PCDHGB6, PCDHGB7, PCDHGC3, PCOLCE, PDCD1LG2, PDE1A, PDE1B, PDE1C, PDE2A, PDE3A, PDE4B, PDE5A, PDE7B, PDE8B, PDGFB, PDGFC, PDGFD, PDGFRA, PDGFRB, PDGFRL, PDK4, PDLIM3, PDLIM4, PDLIM7, PDPN, PDZD4, PDZRN3, PDZRN4, PEA15, PEAK1, PEAK3, PEAR1, PECAM1, PEG3, PENK, PER1, PGF, PGM5, PGR, PHACTR1, PHC2, PHF1, PHF21A, PHKG1, PHLDA3, PHLDB1, PHLDB2, PHYHD1, PHYHIP, PI16, PIANP, PID1, PIEZO2, PIK3IP1, PIK3R5, PIK3R6, PILRA, PINK1, PINLYP, PIP4K2A, PIP4P2, PIP5K1C, PJA2, PKD1, PKD2, PKIA, PKIG, PKNOX2, PLA2G4C, PLA2G5, PLAC9, PLAT, PLBD2, PLCL1, PLD3, PLD4, PLEKHA4, PLEKHG2, PLEKHO1, PLEKHO2, PLIN4, PLN, PLP1, PLPP1, PLPP3, PLPP7, PLPPR2, PLPPR4, PLSCR4, PLVAP, PLXDC1, PLXDC2, PLXNA4, PLXNC1, PLXND1, PMP2, PMP22, PNCK, PNMA1, PNMA8A, PNMA8B, PNRC1, PODN, PODNL1, POFUT4, POGLUT2, POLQ, POMC, POPDC1, POPDC2, POSTN, POU2F2, POU6F1, PPFIA2, PPM1F, PPM1K, PPM1M, PPP1R12B, PPP1R12C, PPP1R14A, PPP1R16B, PPP1R18, PPP1R1A, PPP1R3C, PPP1R3F, PPP2R2B, PRAF2, PRAM1, PRCD, PRCP, PRDM6, PRDM8, PRELP, PREX1, PREX2, PRG4, PRICKLE1, PRICKLE2, PRIMA1, PRKACB, PRKAR2B, PRKCB, PRKCH, PRKD1, PRKG1, PRKN, PRMT2, PRND, PRNP, PRPH2, PRR16, PRRT1, PRRX1, PRSS23, PRUNE2, PRX, PRXL2C, PSD, PSTPIP1, PTCH2, PTGDR, PTGDS, PTGER1, PTGER3, PTGFR, PTGIR, PTGIS, PTH1R, PTHLH, PTN, PTP4A3, PTPN14, PTPN5, PTPRB, PTPRM, PTX3, PURA, PURG, PXDC1, PXDN, PYGM, PYGO1, QKI, RAB12, RAB23, RAB31, RAB32, RAB33A, RAB34, RAB3IL1, RAB8B, RAB9B, RADIL, RAI14, RAI2, RAMP2, RAMP3, RAP1A, RARB, RARRES2, RASAL3, RASD2, RASGRF2, RASGRP2, RASGRP4, RASIP1, RASL12, RASSF2, RASSF8, RBFOX2, RBM24, RBM43, RBMS1, RBMS3, RBP5, RBP7, RBPMS, RBPMS2, RCAN2, RCBTB2, RCN3, RCSD1, RCVRN, RDX, RECK, REEP1, REEP2, REM1, RERG, RFLNB, RFTN1, RFTN2, RGCC, RGL1, RGMA, RGMB, RGS1, RGS18, RGS2, RGS4, RGS5, RGS7BP, RGS9, RHOB, RHOJ, RHOQ, RILPL1, RILPL2, RIN3, RIPOR1, RMDN2, RNASE6, RNF122, RNF130, RNF144A, RNF150, RNF166, RNF180, RNF217, RNLS, ROBO1, ROBO4, ROM1, ROR1, ROR2, RORA, RORB, RPS6KA2, RRAD, RRAS, RSPO1, RSPO2, RSPO3, RSU1, RTL3, RTL5, RTL8B, RTL8C, RTN1, RTN4, RUNX1T1, RUSC2, S100B, S1PR1, S1PR2, S1PR3, SALL2, SAMD11, SAMD14, SAMD4A, SCARA3, SCARF1, SCARF2, SCG2, SCHIP1, SCIMP, SCN1B, SCN2B, SCN4B, SCN7A, SCRG1, SCUBE2, SCUBE3, SDC2, SDC3, SELENOM, SELENOW, SELL, SELP, SELPLG, SEMA3G, SEMA4C, SEMA5B, SEMA6B, SEMA6C, SEPTIN4, SEPTIN5, SEPTIN6, SEPTIN7, SERPINE1, SERPINE2, SERPINF1, SERPING1, SERPINH1, SESN3, SETBP1, SFMBT2, SFRP1, SFRP2, SFRP4, SGCA, SGCB, SGCD, SGCE, SGIP1, SGTB, SH2B3, SH2D3C, SH3BGR, SH3BGRL, SH3BP5, SH3PXD2A, SH3PXD2B, SH3RF3, SHANK1, SHANK3, SHC4, SHE, SHISA2, SHISA3, SHISA4, SHISAL1, SHROOM4, SIGLEC1, SIGLEC6, SIGLEC7, SIGLEC9, SIPA1, SIRPA, SIRPB2, SIX2, SKI, SLA, SLAMF8, SLC12A4, SLC16A2, SLC22A17, SLC24A3, SLC25A10, SLC25A53, SLC2A4, SLC35F1, SLC39A13, SLC45A1, SLC6A1, SLC8A1, SLC9A9, SLCO1C1, SLCO2A1, SLIT2, SLIT3, SLITRK3, SLITRK4, SLITRK5, SMAD9, SMARCD3, SMIM10, SMIM29, SMIM3, SMO, SMOC2, SMPD1, SMPX, SMTN, SMYD1, SNAI1, SNAI2, SNCA, SNCG, SNED1, SNRK, SNRPN, SNURF, SNX18, SNX21, SNX29, SOBP, SOCS5, SOD3, SORBS1, SORBS3, SORCS1, SORCS2, SOX17, SOX18, SOX5, SOX7, SPARC, SPARCL1, SPART, SPEG, SPI1, SPN, SPOCK1, SPON1, SPON2, SPOP, SPRY1, SPSB1, SRGN, SRPX, SRPX2, SSBP2, SSC5D, SSH1, SSPN, SSTR2, ST3GAL2, ST3GAL3, ST3GAL4, ST6GAL2, ST6GALNAC3, ST6GALNAC5, ST6GALNAC6, ST8SIA1, ST8SIA4, STAB1, STARD13, STARD8, STARD9, STAT5B, STEAP4, STING1, STK32B, STMN2, STOM, STON1, STON1-GTF2A1L, STUM, STX11, STX2, SUGCT, SULF1, SULT1C4, SUSD2, SUSD5, SV2A, SV2B, SVEP1, SVIL, SYDE1, SYNC, SYNDIG1, SYNE1, SYNE3, SYNM, SYNPO, SYNPO2, SYPL2, SYT11, SYT15, TAC1, TACC1, TACR1, TACR2, TAFA4, TAFA5, TAGLN, TAL1, TAMALIN, TASL, TBC1D1, TBC1D19, TBC1D9, TBCEL, TBX2, TBXA2R, TCEA2, TCEAL1, TCEAL2, TCEAL3, TCEAL4, TCEAL5, TCEAL7, TCF15, TCF21, TCF23, TCF4, TCF7L1, TCN2, TCP11L1, TDRD10, TDRP, TEAD1, TEAD2, TECTA, TEK, TENM3, TENM4, TERF2IP, TESPA1, TGFB1, TGFB1I1, TGFB2, TGFB3, TGFBI, TGFBR1, TGFBR2, TGFBR3, TGM2, THAP8, THBD, THBS1, THBS2, THBS3, THBS4, THEMIS2, THSD1, THSD7A, THSD7B, THY1, TIE1, TIMP1, TIMP2, TIMP3, TIPE2, TIPE3, TLCD5, TLL1, TLN1, TLR4, TLR7, TM4SF18, TM6SF1, TMCC2, TMEM100, TMEM108, TMEM109, TMEM119, TMEM121, TMEM130, TMEM132E, TMEM140, TMEM150C, TMEM200B, TMEM200C, TMEM204, TMEM233, TMEM240, TMEM252, TMEM255A, TMEM255B, TMEM273, TMEM35A, TMEM43, TMEM47, TMEM59L, TMEM71, TMEM86A, TMEM88, TMEM91, TMIGD3, TMOD1, TMOD2, TMTC1, TNC, TNFRSF4, TNFSF12, TNFSF13B, TNFSF4, TNFSF8, TNN, TNRC6C, TNS1, TNS2, TNXB, TOR1AIP1, TOX2, TPBGL, TPM1, TPM2, TPO, TPSAB1, TPSB2, TRABD2B, TRAK2, TRAM1L1, TREM2, TREML1, TRIL, TRIM22, TRIM6, TRIM61, TRO, TRPC1, TRPC4, TRPC6, TRPS1, TRPV2, TSC22D3, TSHZ1, TSHZ2, TSHZ3, TSPAN11, TSPAN18, TSPAN2, TSPAN4, TSPAN9, TSPYL2, TTBK2, TTC28, TTC7B, TTLL11, TTLL7, TTYH2, TUB, TUBA1A, TUBB6, TUSC3, TWIST1, TWIST2, TWSG1, TXLNB, TXNDC15, TXNIP, TYROBP, TYRP1, UBE2E2, UBTD1, UCHL1, UNC5C, USHBP1, USP11, USP51, UTRN, VAMP2, VAMP5, VASH1, VASN, VAT1, VCAM1, VCAN, VCL, VEGFB, VEGFC, VENTX, VGLL3, VIM, VIP, VIPR2, VKORC1, VPS35L, VSIG4, VSTM4, VWF, WAS, WBP1L, WDR86, WFDC1, WIPF1, WLS, WNT2B, WNT9A, WNT9B, WSCD1, WSCD2, WTIP, WWC3, WWTR1, YPEL1, YPEL3, YPEL4, YPEL5, ZBTB16, ZBTB20, ZBTB4, ZBTB46, ZBTB47, ZCCHC18, ZCCHC24, ZDHHC15, ZEB1, ZEB2, ZFHX3, ZFHX4, ZFP28, ZFP82, ZFPM2, ZKSCAN7, ZNF135, ZNF154, ZNF25, ZNF333, ZNF354C, ZNF358, ZNF362, ZNF366, ZNF382, ZNF385D, ZNF415, ZNF423, ZNF436, ZNF454, ZNF467, ZNF469, ZNF471, ZNF521, ZNF532, ZNF568, ZNF569, ZNF570, ZNF582, ZNF583, ZNF660, ZNF667, ZNF671, ZNF677, ZNF71, ZNF829, ZNF835, ZNF843, ZNF853, ZNF880, ZSCAN18, ZSCAN26, ZYX

Column: Table_2.xlsx-TOP0_4-Unnamed_3; Table_2.xlsx-Sheet1-Only_IGFBP3
Genes (20): ANKH, C16orf46, CD276, CNNM2, COL11A1, CST1, DLL4, DNAJB9, FKBP9, INHBB, MC2R, MMP11, OXTR, SLC16A4, SLC6A6, TNFAIP6, TNFSF18, TPM4, UNC5B, WNT2

Column: Table_2.xlsx-TOP0_4-Unnamed_4; Table_2.xlsx-Sheet1-Only_IGFBP5
Genes (223): AASS, ABL1, ABLIM3, ACACB, ADAM12, ADAMTS9, ADAMTSL4, ADRB2, AGT, AHNAK, ALDH1L2, ANKRD33B, ANKRD50, APBA1, APBB2, APELA, ARB2A, ARHGAP1, ARHGAP28, ARHGAP6, ARHGEF10, ARID5B, ARRDC3, ASAP3, ASXL3, BDKRB1, CCSER2, CDH23, CDK17, CEP85L, CHL1, CHSY1, CNGA3, CNTLN, CNTNAP3B, COL23A1, COL4A3, CREB3L2, CRY2, CRYBG3, CSGALNACT1, CTDSP2, CYLD, DENND2B, DOCK2, DOCK8, DPYD, DRP2, DST, EFCC1, EIF4E3, ELL2, ERC1, EZH1, FAM13B, FAM168A, FAM20A, FAM216B, FBXL5, FBXO31, FER, FKBP14, FKBP5, FTO, FYCO1, GAB1, GATA2, GFOD1, GIT2, GNA12, GPR17, HAS2, HDC, HECW2, HERC1, HHIP, HIPK3, HIVEP2, HS3ST3B1, HTR7, IGDCC4, IL7R, INPP4A, IQSEC1, IRS1, ITGA4, ITGAV, ITGAX, ITGB1, ITPRIPL2, ITSN1, JAK3, JMY, KCNAB1, KCND3, KCNH2, KCNK12, KLF8, KLHL42, KLHL6, LILRA2, LILRA5, LILRB3, MAB21L1, MAP4, MAST4, MATN2, MGAT1, MINDY2, MPRIP, MYH9, MYO9A, MYO9B, MYRIP, NAV1, NDST1, NFATC1, NIN, NISCH, NKX2-3, NME1, NNAT, NOTCH2, NPAS4, OGFRL1, OSBPL5, PAPPA, PCDH19, PCDHGA11, PCDHGA4, PCDHGA6, PCNX1, PDE10A, PDE4D, PDZD2, PHC1, PI15, PIK3CD, PIK3CG, PITPNM2, PLEKHG1, PPP1R12A, PRDM2, PRDM5, PRTG, PSD3, PTCH1, PTGFRN, PTGS1, PTPN13, PTPN21, PTPRD, PTPRS, RAB30, RASA3, RBMS2, RCAN1, RELN, RIMKLB, RIMS1, RIPOR2, RNF112, RNF152, SASH1, SASH3, SATB1, SCARA5, SCUBE1, SDK1, SEC23A, SELE, SEMA6D, SERINC1, SETD7, SIN3B, SLC16A7, SLC36A1, SLFN11, SMARCA2, SMG6, SNTB2, SRL, STAT5A, STK10, SUFU, SUN2, SUSD6, SWAP70, SYNGAP1, TAGAP, TBC1D2B, TECPR2, TFPI2, THSD4, TICAM2, TLE4, TLR1, TOX, TPST1, TRAM2, TRANK1, TRIM23, TRIM9, TRPC3, TSPYL5, ULK2, VAT1L, VEGFD, WASF2, WASF3, WDFY4, WWC2, XYLT1, ZDBF2, ZFP92, ZFYVE1, ZIK1, ZMIZ1, ZNF331, ZNF385B, ZNF483, ZNF626, ZNF662

Column: Table_2.xlsx-TOP0_4-Unnamed_5; Table_2.xlsx-Sheet1-Only_IGFBP7
Genes (318): ABCD2, ABHD8, ACSM5, ACTN2, ADAMTSL2, ADRA1A, ADRB3, AIF1, ALDH1B1, ALOX5AP, ANKS1B, ANXA5, AOAH, APOE, AQP1, ARHGDIB, ARL15, ARL2BP, ATOH8, BEX3, BIN2, BMP3, BPI, BRSK1, BST1, C11orf68, C1QA, C1QB, C1QC, C22orf39, CAMK1, CAMK1G, CASQ1, CBLN3, CCDC102B, CCDC85A, CCDC92, CCR10, CCR5, CCR7, CD14, CD28, CD33, CD4, CD48, CD52, CD53, CD86, CD99, CDH13, CDIPT, CDKN1C, CEACAM21, CERKL, CES1, CHST10, CHST12, CHST14, CMC4, CORO6, COX4I2, CPVL, CREM, CRHBP, CRIP2, CSF2RA, CTF1, CTNNA3, CX3CR1, CYBB, CZIB, DCAF12L2, DCDC2C, DDIT4L, DEGS1, DEMA1, DHCR24, DOK2, DPY19L2, DSTN, DYNC1I1, EBI3, EGFL7, EGFLAM, EID2B, ELFN1, ENPEP, ESPL1, EXTL1, FABP3, FAM180B, FAM89B, FAXC, FBXO17, FCER1G, FCGR1A, FES, FEZ2, FGD2, FGF5, FMN2, FOLR2, FOXD3, FYB1, GBGT1, GIMAP5, GINM1, GJC2, GMFG, GNB5, GNGT2, GPR65, GPSM1, GPSM3, GRAP, GRK4, GRPR, GYG1, GZMK, GZMM, HABP4, HACD1, HAVCR2, HCFC1R1, HCK, HCST, HDAC5, HEY1, HLA-DPB1, HOMER3, HOOK1, HSD17B14, HTR2B, ID3, IGSF21, IGSF6, IL18BP, ISCU, ISL2, ITGB1BP2, JHY, JPH4, KCNA1, KCNJ5, KIF17, KLHDC1, KLHL41, KLRG1, LAPTM4A, LAT2, LCP2, LILRA4, LILRB4, LIMD2, LITAF, LMO1, LPL, LRRC10B, LRRC55, LST1, LTC4S, LY6H, MAB21L2, MAGED2, MAGEE2, MAP2, MAP3K7CL, MAP7, MARCKS, MCRIP1, MGARP, MLLT11, MMD, MOB2, MORN5, MPP1, MYL6, MYLIP, MYOT, MYOZ2, NAALADL1, NAGK, NCOR2, NES, NHERF2, NINJ1, NSMCE3, NTAN1, NTN4, NUPR1, OAZ2, ORAI3, OSR1, P2RY12, P2RY13, P2RY6, PCDHB5, PDGFB, PDGFD, PGF, PHC2, PHF1, PHKG1, PHYHD1, PID1, PILRA, PINLYP, PLD3, PLEKHA4, PNCK, PNMA1, POLQ, POMC, POU2F2, PPP1R1A, PPP1R3F, PPP2R2B, PRAF2, PRRT1, PRXL2C, PSTPIP1, PTP4A3, PXDC1, RAB32, RAB33A, RAB34, RAP1A, RASAL3, RBM43, RGCC, RGS18, RILPL2, RMDN2, RNF130, RNF166, ROM1, ROR1, RRAS, RSU1, RTN4, S100B, SCUBE3, SELENOW, SELPLG, SEPTIN7, SH3BGR, SIGLEC1, SIGLEC7, SIGLEC9, SIPA1, SLAMF8, SLC25A10, SLC25A53, SLC6A1, SLITRK3, SLITRK4, SMIM29, SMPX, SNAI1, SNCG, SNX21, SORBS3, SOX7, SPN, SPOP, SSTR2, ST3GAL2, ST3GAL4, ST6GALNAC3, STK32B, SUSD2, TAC1, TAFA4, TCEA2, TCEAL1, TCEAL4, TCF15, TCF23, TEAD2, TERF2IP, TESPA1, TGM2, THAP8, TIPE2, TLCD5, TM4SF18, TMEM108, TMEM109, TMEM150C, TMEM233, TMEM86A, TMEM91, TMIGD3, TNFRSF4, TNFSF13B, TREML1, TRIM61, TRPV2, TYROBP, UBTD1, USP11, VEGFB, VKORC1, VSIG4, WSCD2, YPEL1, YPEL3, YPEL5, ZBTB46, ZFP82, ZNF358, ZNF382, ZNF415, ZNF569, ZNF583, ZNF829, ZNF880, ZSCAN26

Column: Table_2.xlsx-TOP0_4-Unnamed_6; Table_2.xlsx-Sheet1-IGFBP3_AND_IGFBP5_NOT_IGFBP7
Genes (8): CDYL2, FOXO1, GARRE1, IGFBP7, PLOD2, SDS, SLC2A3, STC1

Column: Table_2.xlsx-TOP0_4-Unnamed_7; Table_2.xlsx-Sheet1-IGFBP3_AND_IGFBP7_NOT_IGFBP5
Genes (13): ALKAL1, C1orf198, CCDC74A, CTSL, FCGR3A, IGFBP5, ITGB5, LAMP5, MATN3, SERPINH1, SHISA2, SUGCT, VAT1
